Paper: PMC8655011
Source: Rummagene, which extracts columns of genes from supplementary tables. Genes are given as human symbols even where the study used another organism, and not in the table's order.

Column: 41598_2021_Article_3086.nxml--Genes
Caption: in GC para-carcinoma and tumor tissue samples (Fig. 3). In the CDH gene family, **1**  Differential expression analysis and survival analysis results of cadherin family genes in patients with GCLog2FCCDH6CDH10CDH7CDH2CDH13CDH19CDH11CDH24CDH23CDH18CDH20CDH9CDH17CDH5CDH8CDH26CDH22CDH1CDH16CDH3CDH4CDH12CDH15
Genes (23): CDH1 CDH13 CDH23 CDH24 CDH22 CDH8 CDH11 CDH26 CDH3 CDH10 CDH4 CDH18 CDH9 CDH6 CDH5 CDH12 CDH19 CDH2 CDH15 CDH20 CDH7 CDH17 CDH16

Column: 41598_2021_3086_MOESM2_ESM.xlsx-Table_S1-Table_S1_Co-expression_analysis_of_CDH_genes_in_GC_tumor_tissues
Caption: found to have significant co-expression gene–gene interactions in GC tumor tissue (Fig. 2, Table **S1**)  Supplementary Tables
Genes (24): CDH11 CDH22 CDH13 CDH19 CDH18 CDH2 CDH12 CDH16 CDH4 CDH9 CDH8 CDH20 CDH3 CDH6 CDH17 CDH10 CDH23 CDH26 CDH1 CDH5 CDH15 ID1 CDH24 CDH7

Column: 41598_2021_3086_MOESM2_ESM.xlsx-Table_S7-Table_S7_DEGs_between_low-_and_high-risk_groups_of_GC_patients; 41598_2021_3086_MOESM2_ESM.xlsx-Table_S8-Table_S8_Survival_analysis_results_of_DEGs_between_low-_and_high-risk_groups_of_GC_patients
Caption: found to have significant co-expression gene–gene interactions in GC tumor tissue (Fig. 2, Table **S1**)  Supplementary Tables
Genes (340): APOA2 CD300LG DLK1 SPRR2F CFHR1 LCN1 ADIPOQ TMEM252 LCE3E MAPK4 CTXN2 GRIK3 LAMA1 CSH1 VWC2 PCSK1 PAGE1 SPINK7 RGS13 RGS21 CFC1 ZDHHC22 NRK KRT24 KPRP CASQ2 RTL3 PLA2G1B TNNT3 MYOC SERPINC1 PNMA3 SSX5 TSPY2 PPBP ACTRT2 SLC2A2 MS4A3 UNCX XKR7 TMPRSS11F SLC7A14 TMEM35A CELA3A COL2A1 SPRR2G HTR1E INSM1 MYL1 STMN2 C1orf87 NRSN1 CCL16 GLYATL2 GSG1 CFHR5 ALB SLC7A13 CSN2 AFM KRTAP3-2 GLRA2 SEZ6 TAC1 TMEM196 GBP6 CRNN ID1 SERPINA9 AZU1 LRRTM3 ATP2B3 FGG CGB3 DAZL AGTR1 ATP1A2 LMOD1 SCG3 UCN3 KRT6A PHOX2A GCG TCEAL2 CTAG1B CAPN14 APOH KRT6C BCHE GPR119 BPIFB2 PRSS38 SYNM LGALS14 DPYSL5 RELN NKX2-2 CLPS PLP1 GDF10 TEX19 RET CTRB1 NPY1R CSTA SFTPB TRIM71 APCS COL20A1 CHGB SERPINB13 MPO ACSM2B KRT78 OLFM3 KCTD8 SMYD1 AHSG F2 CRCT1 NEUROD1 KRTAP3-1 CDK5R2 LCE3D ENDOU KRTAP4-12 LCE3A CELA2A DGKK SLC17A2 CPB1 IVL CHIA PMP2 NRXN1 SDR9C7 LIPF HTR3D GHRH HRH3 SBSN VWA5B2 LY6L COL11A2 NTS IRS4 TCEAL6 OR8K5 KCNA1 MYH1 MBL2 SERPINA6 CERS3 CALML3 MLNR CLEC3A CSHL1 SCGB3A1 CSH2 LRRC53 ELSPBP1 UGT3A2 NSG2 TMPRSS11D ACTN2 SLITRK3 DEFA4 GAD2 CLDN17 PGLYRP3 OGN VTN DLX1 KRT28 CBLN4 KRT15 KERA GPR15LG ATP4B KRT75 FEV HPSE2 WFDC5 CER1 PGA4 LMX1A TSPY10 FAM25A LDB3 ASCL1 SCRG1 IGFL1 IRX6 DMRTB1 CPN2 PTPRN SPRR2B UNC80 CALCA SLC24A5 SBK2 CNN1 INHA KRT14 DEFB4B CRP PLIN4 NEFH DPP6 MUCL1 UGT2B4 SNTG1 HSPB6 ELANE GSX1 ADGRB3 CDH2 SLC7A2 TRIM43 PRR27 GNG13 MROH2B PNMA6E TAFA4 KRT31 ERAS NGB CTRB2 ADRB3 SPRR2D TGM3 SLC5A7 PRTN3 RHCG GJB6 PENK PNLIP BRS3 MORN5 REG3G SLC18A1 RNASE3 FLNC PDZRN4 SPRR2E MYBPH TGM1 SNAP25 TGM4 TSPY1 KRT27 CHRNB2 CALY CHRM2 VIP PRLHR KRT16 SYNPO2 ADCY8 KRTDAP SERTM2 PGA3 PCSK2 SFTPC PGA5 NPAP1 GIMD1 MYH11 MUC21 GABRA5 FGA IL36A KRT40 ADCYAP1R1 LRRTM1 GLYATL3 IL36RN CPA1 ARPP21 CNPY1 TPH1 MPZ ANGPTL7 A2ML1 CRYGB AQP4 TF KRT4 KCNB1 TMPRSS11B FABP4 SYT4 ACTL6B KRT13 NPPB SMCO1 KRTAP1-4 SEZ6L VCX3A PKP1 SCN7A KRT5 SPRR1A CARTPT TMPRSS11E SERPINB12 ECRG4 NXPH2 RPTN FRRS1L ANGPTL1 PLIN1 SST CNFN SPRR3 AFP VGF HAND2 CLDN8 DSG1 SLC13A5 PROKR2 CHGA CDH9 AMER3 CD5L SERTM1 H2BW2 CCKAR CAPNS2 FAM9C GUCA1C BPI NPBWR1 ATP4A PAPPA2 SCRT1 SERPIND1 POU3F2 TRARG1
